Paper: PMC11994596
Source: Rummagene, which extracts columns of genes from supplementary tables. Genes are given as human symbols even where the study used another organism, and not in the table's order.

Column: DataSheet1.pdf-0-Unnamed_0
Genes (18): BAK1 BCL2L1 CASP10 TNFSF10 ZBP1 CASP5 CASP3 MCL1 CASP7 MLKL FAS TNFRSF1B CYLD CASP1 RIPK1 GSDMD CASP8 TP53

Column: DataSheet1.pdf-1-BAX
Genes (8): MAP3K7 CASP9 FADD PSTPIP2 CASP4 TNFRSF1A RIPK3 NLRC4

Column: DataSheet1.pdf-19-RPS2
Genes (23): ERO1A IFI6 TFF1 RPL17 NDRG1 RPL10A SCD SLC6A8 MT1X DUOXA2 CXCL5 PLAAT4 CCND1 CCND2 TFF2 RPL37A RPL21 RPS8 ALDH1A3 IGFBP3 RPS16 EGLN3 MMP7

Column: DataSheet1.pdf-20-CCN2
Genes (19): MT2A RBP2 ALDOB MT1G PLA2G2A DST PIGR PARP14 REG4 LGALS3 UBE2C KRT20 WSB1 KRT7 CYP3A5 FABP2 VMP1 DCBLD2 PHGR1

Column: DataSheet1.pdf-21-CKS2
Genes (18): PCLAF RBP2 FABP2 MT1G APOC3 ANPEP APOA4 APOB UBE2S PTTG1 ALDOB APOA1 HMGB2 TUBA1B H4C3 H2AZ1 SELENOP CENPW

Column: DataSheet1.pdf-22-SELENOP
Genes (24): ALDH1A3 PRAP1 ALDOB UBD CXCL8 ISG20 LOXL4 SAA1 CXCL1 CST6 CCL20 IGFBP3 CLDN18 SLC2A3 LTB HSPG2 SLC2A1 LAMC2 CCN2 SERPINB7 F3 CDA MT1H PLAU

Column: DataSheet1.pdf-24-CCND2
Genes (6): ENC1 MT-ND3 DDX21 CCND1 S100P EIF5B

Column: DataSheet1.pdf-30-Unnamed_1
Genes (23): KRTCAP3 CD55 FABP1 DMBT1 ELF3 CD24 ANXA5 GSTM3 SLC40A1 LYZ AGR2 OLFM4 PRSS1 KLF5 PPARG TRNP1 GPX2 CDC42EP5 KLF3 RNF186 G0S2 TNFAIP2 KRT7

Column: DataSheet1.pdf-31-CYBA
Genes (33): KCNE3 EHF ONECUT2 FABP5 PRSS2 FERMT1 SOX9 CCL20 AHR CFD CTSD NFIB CBR1 DMBT1 FUOM MARCKSL1 CDH17 REG4 TFF3 PRR15L FOSL2 BACE2 MUC4 CFB TMPRSS2 TM4SF20 IRF2 CTNNB1 KLF6 TMEM45B PMEPA1 CXCL16 PPP1R14D

Column: DataSheet1.pdf-32-MMP7
Genes (33): CEACAM1 ACSL5 RAP1A HNF4A VEGFA IRF6 CDX2 RIPK2 PLIN3 VNN1 MANF KCNQ1 NFIC RAC2 CTSH PLA2G10 VIL1 LGR4 CDX1 DGAT1 ALOX5 PDHA1 CREB3L1 PROM1 KCNN4 NUCB2 GALNT12 ALCAM CCK IL13RA1 TMC4 CASP6 SLC11A2

Column: DataSheet1.pdf-33-MAOA
Genes (32): TULP4 BMI1 NPC1L1 NR5A2 CCL20 FAHD1 IL4R SLC40A1 CDC42EP5 DEGS2 GJB1 FABP1 GULP1 RELB GLS TMPRSS2 CD55 KLK1 TFF3 ABHD11 GJB2 SLC12A2 RNF186 TM4SF20 VEGFA MUC13 ELF3 TMEM45B SLC5A1 CEACAM1 CTSD DMBT1

Column: DataSheet1.pdf-34-SLC11A2
Genes (33): PRAP1 CFD PROM1 KLF6 IRF2 PRR15L CD24 FUOM PMEPA1 CFB KLF5 FOSL2 SOX9 BACE2 ADM CDH17 AGR2 ALCAM NUCB2 MUC4 TNFAIP2 PPP1R14D PLIN3 PPARG LYZ KLF3 IL13RA1 KRT20 IRF7 OLFM4 TMC4 TRNP1 IRF6

Column: DataSheet1.pdf-35-VIL1
Genes (31): CD24 PMEPA1 MARCKSL1 CYBA SPINK4 RELB EHF CREB3L1 PHGR1 TNFAIP2 ONECUT2 MANF SLC12A2 FERMT1 AHR IL4R ANXA5 RAC2 KRT7 PLA2G10 GPX2 COL18A1 CTNNB1 CCK SLC15A1 MMP7 MAOA CXCL16 REG4 KCNE3 LGR4

Column: DataSheet1.pdf-36-CYBA
Genes (33): TFF3 GSTM3 TRNP1 SOX9 CFB TMPRSS2 PROM1 SLC40A1 CTSH GPX2 ACSL5 BACE2 PPP1R14D CREB3L1 CDH17 PHGR1 TULP4 PLA2G10 LYZ CTSD EHF PLIN3 EPHB2 AHR NFIC PRSS2 GLS VNN1 KLF6 GULP1 CXCL16 IL13RA1 MFGE8

Column: DataSheet1.pdf-37-KLF5
Genes (32): ELF3 CASP6 CTNNB1 TMC4 GLS RAP1A RAC2 TMPRSS2 KLF6 ALOX5 AHR MANF KLF5 FOSL2 ONECUT2 TNFAIP2 MUC4 AGR2 IRF6 VEGFA ATG16L1 HNF4A ALCAM FLOT2 CD55 SOX9 RIPK2 CBR1 MAOA KLF3 LGR4 BMI1

Column: DataSheet1.pdf-38-MUC13
Genes (33): PLA2G2A TMEM45B LGR4 CFB SLC12A2 SLC40A1 NFIB IL4R FABP2 KRT20 DMBT1 OLFM4 IL13RA1 TULP4 HNF4A ALDOB RBP2 CEACAM1 VNN1 EHF GALNT12 FABP1 CTSD ALCAM SLC15A1 PROM1 TMC4 SLC11A2 NR5A2 CDH17 REG4 PHGR1 PMEPA1

Column: DataSheet1.pdf-39-PRAP1
Genes (33): SLC39A5 SLC40A1 CLDN15 PLA2G10 VIL1 DMBT1 CD24 KCNE3 AGR2 SI CDC42EP5 ACSL5 ANPEP OLFM4 SLC5A1 DGAT1 FUOM MEP1A SLC12A2 GSTA1 CBR1 PPP1R14D TFF3 CYBA LYZ TM4SF5 TM6SF2 CDH17 CTSD PRR15L MTTP MUC13 TM4SF20

Column: DataSheet1.pdf-40-KHK
Genes (33): CYBRD1 NPC1L1 MYO1A TMEM45B GSTM3 PDHA1 GJB1 APOA1 CREB3L1 ABCG2 KLF6 SLC51A HNF4A MARCKSL1 SLC11A2 GLS GPX2 RNF186 CPS1 SLC51B CDX1 CDX2 CDHR2 TRNP1 EPHX2 VNN1 CXCL16 OTC ISX RAP1A MOGAT2 CTSH CTNNB1

Column: DataSheet1.pdf-41-KRTCAP3
Genes (31): NR1H4 GPX2 DEGS2 PLIN3 ESPN SDSL AHR ELF3 DPP4 NR5A2 MKI67 MANF FABP5 HMOX1 NUCB2 AGR2 KLF5 CD55 NFIB CCL20 TMC4 KRTCAP3 SOX9 RAC2 PLA2G2A CFB CASP6 LGR4 ABHD11 FAHD1 APOBEC1

Column: DataSheet1.pdf-42-GSTM3
Genes (33): APOA4 SLC12A2 CYBA PRSS1 FUOM KLK1 CDC42EP5 LYZ CASP6 FERMT1 RAP1A PDHA1 REG4 RBP2 GATA4 MANF APOA1 ANXA5 APOC3 ACSL5 MARCKSL1 CDX2 VIL1 PRSS2 FABP1 GALNT12 KCNE3 ANPEP CCK ABHD11 PRR15L CBR1 CTSH

Column: DataSheet1.pdf-43-ALDOB
Genes (33): PRAP1 SLC39A5 ACSL5 CREB3L3 TM6SF2 KRT20 SLC5A1 MOGAT2 CYP3A4 ZG16 MYO1A MUC13 DGAT1 PHGR1 DPP4 TM4SF5 RNF186 GSTA1 ALPI FABP2 MEP1A ABCG2 SLC2A5 MTTP SLC51B KHK APOB FABP1 CYBRD1 CDHR2 CBR1 TM4SF20 SI

Column: DataSheet1.pdf-44-SLC15A1
Genes (33): PRAP1 MAOA DMBT1 FUOM CTSD TREH ALDOB SLC51A TM4SF5 APOC3 APOA1 ANPEP NPC1L1 ABCC2 APOBEC1 SLC11A2 CLDN15 SLC28A1 PDZK1 VIL1 ISX RBP2 GSTA1 FABP2 EPHX2 AQP7 PLIN2 APOB CYP3A4 AQP11 HMOX1 APOA4 ESPN

Column: DataSheet1.pdf-45-PHGR1
Genes (29): MUC13 MMP7 CD55 TNFAIP2 MYO1A MFGE8 CXCL16 FERMT1 KLF6 KHK CFB CTSD ALCAM MARCKSL1 CCL20 MEP1A MUC4 TM4SF20 KRT20 CDC42EP5 MAOA TMPRSS2 PROM1 CDHR2 PMEPA1 COL18A1 KRT7 SI SLC5A1

Column: DataSheet1.pdf-46-ELF3
Genes (33): GULP1 BACE2 IRF6 LYZ FERMT1 KLF5 KLF3 SOX9 MIER3 ABHD11 FUOM RIPK2 KRT7 ACSL5 CD24 RELB CDX1 CTNNB1 TMEM45B ALDOB PPP1R14D PRAP1 SLC12A2 MUC4 KCNE3 SPINK4 CLDN15 ALCAM GJB2 CYBA VNN1 TM4SF5 GLS

Column: DataSheet1.pdf-47-SLC12A2
Genes (33): IL13RA1 VNN1 CTSD AGR2 PMEPA1 NFIB PLA2G2A KCNN4 PPARG MMP7 G0S2 CDH17 KCNE3 PRSS1 TMC4 KLF3 TRNP1 MUC4 COL18A1 ALCAM CFD SOX9 EHF FERMT1 AHR CTNNB1 KRT7 ANXA5 ELF3 NFIC LYZ IRF2 KLF5

Column: DataSheet1.pdf-48-PDHA1
Genes (13): GALNT12 CCK ALOX5 KLF6 CTSH TULP4 ATG16L1 CD24 CXCL16 HNF4A EPHB2 LGR4 DPP4
